Paper: PMC6040217
Source: Rummagene, which extracts columns of genes from supplementary tables. Genes are given as human symbols even where the study used another organism, and not in the table's order.

Column: v1.xml-Table_2-Symbol
Genes (31): FCN3 ORM1 PZP C4A HP F12 CP SHBG F2 HBD ESYT1 APOL1 APOE CFH SERPINA1 HPR KNG1 FN1 A2M C7 ITIH1 FGG FGA PLG C4B APOB C3 ORM2 SZT2 ALB SERPINF2
